Source: Rummagene, which extracts columns of genes from supplementary tables. Genes are given as human symbols even where the study used another organism, and not in the table's order.

Genes (20): RFX3 FLNC COG8 FAM13A LMX1B AHSG FBN1 FGB F13A1 STK39 ADAM15 ALB PLPP3 UNC80 EEF2 VWDE CPXM2 FGA LARP4B ARHGAP21
Column: 12989_2021_431_MOESM2_ESM.xlsx-VIP_ID_d_Peptides-Symbol
Caption: earlier, nanoparticle exposure in animal models produced systemic pathology, particularly for the cardiovascular system [**2**]  Additional file 2. Sequence and originating protein data for the 27 identified biomarker model peptides

Paper: PMC8555107
